Paper: PMC10769395 (part 5 of 6)
Source: Rummagene, which extracts columns of genes from supplementary tables. Genes are given as human symbols even where the study used another organism, and not in the table's order.

Column: media-2.xlsx-S2G_GO_Activated_EF_genes-Unnamed_69
Genes (33): PSRC1, SGO1, TRIP13, CDCA8, CENPQ, SASS6, ARHGEF39, SPAST, CKS1B, RFC1, NCAPG2, TOP2A, NUP155, CDT1, CNTRL, BRCA1, TTF2, NSD2, FBXO5, SLF1, AURKA, DSCC1, CDKN2C, RRM1, TOPBP1, SLFN11, DCLRE1B, ZMYND10, MMS22L, MED22, SACK1D, RFC3, OBI1

Column: media-2.xlsx-S2G_GO_Activated_EF_genes-Unnamed_70
Genes (34): RUVBL1, TTK, ATAD5, TAF5, RHNO1, CDT1, CENPQ, E2F8, AURKA, TUBB, RRM2, CDCA8, TOPBP1, ESPL1, NUF2, PSRC1, ZWINT, ARHGAP19, RFC4, CKS2, MTBP, CENPX, CENPS, NDC1, HAUS4, KIF23, UBE2C, TYMS, CDCA5, CDKN2D, E2F7, HAUS7, XRCC2, CCNB2

Column: media-2.xlsx-S2G_GO_Activated_EF_genes-Unnamed_71
Genes (31): KIF18B, CKS1B, TBCD, KIF20B, KIF18A, GTSE1, CIT, MCM10, CDCA8, XRCC3, EIF4EBP1, RPA1, PIF1, TIMELESS, HASPIN, TUBB, ACTL6A, BRIP1, TEX15, CHAF1B, NDC1, VRK1, ATAD5, KNTC1, TEX19, CDCA5, SKA1, CHEK2, SSRP1, ARHGAP11B, EME1

Column: media-2.xlsx-S2G_GO_Activated_EF_genes-Unnamed_72
Genes (32): CDC45, PIF1, DTL, CHAF1B, TEX15, TERT, DLGAP5, TTK, EME1, FAAP24, ZWINT, CENPN, FBXO5, TICRR, SKA2, H2AZ2, MYBL2, RPA3, MNS1, MCM7, SPC24, ASPM, ALMS1, NUF2, RAD23A, CEP72, FANCM, MDC1, AAAS, CDT1, EXO1, E2F7

Column: media-2.xlsx-S2G_GO_Activated_EF_genes-Unnamed_73
Genes (30): RRM2, PSRC1, CHEK2, MTBP, ESPL1, WDR62, SPC24, SLFN11, FBXO43, TK1, ARHGAP33, DBF4B, HASPIN, GINS1, CDC7, FIGNL1, H2AZ2, SASS6, MED23, CENPS, CDK5RAP2, TRIM36, VRK1, KNL1, PTTG1, ZRANB3, CDCA8, FANCM, AAAS, RBL1

Column: media-2.xlsx-S2G_GO_Activated_EF_genes-Unnamed_74
Genes (28): KIF24, CHAF1A, IQGAP3, RMI2, MSH6, SGO2, GMNN, SPAST, EPC1, SPC25, TRIP13, CDC45, NCAPD2, OIP5, CDK5RAP2, HAUS7, TOP2A, CPAP, MZT1, CDC7, CENPK, BRIP1, GINS4, KNTC1, FIGNL1, TK1, CDCA5, XRCC2

Column: media-2.xlsx-S2G_GO_Activated_EF_genes-Unnamed_75
Genes (27): AURKA, CENPN, MND1, CDT1, CCNA1, TYMS, CLSPN, CCP110, EME1, RECQL4, CEP72, DNAAF3, CPAP, CDC45, KIF14, NUSAP1, CENPS-CORT, GMNN, SGO1, AAAS, E2F7, RAD54L, TPX2, NCAPG, CENPK, MCM8, SPC24

Column: media-2.xlsx-S2G_GO_Activated_EF_genes-Unnamed_76
Genes (27): DLGAP5, TICRR, PIH1D1, NCAPD3, SGO2, GTSE1, PRC1, DCLRE1A, CENPK, CDK5RAP2, TTF2, FBXO5, H2BC9, ZRANB3, RNF168, UBE2V2, CENPS, PBK, TERT, ESCO2, DSCC1, SPC24, NCAPG, MDC1, CDC7, KNL1, CIAO2A

Column: media-2.xlsx-S2G_GO_Activated_EF_genes-Unnamed_77
Genes (25): RUVBL1, LIN52, KIF14, DTL, SLFN11, PSRC1, CPAP, SGO1, TK1, MACROH2A2, PKMYT1, DSN1, NCAPH, PCLAF, CCNA1, SLF1, SMC4, SASS6, USP1, CENPW, CDC45, SPC25, DSCC1, CENPX, CENPH

Column: media-2.xlsx-S2G_GO_Activated_EF_genes-Unnamed_78
Genes (25): CCNA1, ITGB3BP, DSN1, NSD2, INIP, MGME1, CENPS, SPC25, LIN9, GINS4, DCLRE1A, REEP4, MZT1, TMPO, TIMELESS, RHOV, NDC80, CENPM, CCNB2, PKMYT1, CENPK, CDCA5, CDCA8, SMC4, ASF1B

Column: media-2.xlsx-S2G_GO_Activated_EF_genes-Unnamed_79
Genes (25): KIF20A, REEP4, EXO1, SKA1, CDK5RAP2, CENPU, PRC1, CLSPN, MAD2L2, KIF4A, CDT1, XRCC2, RMI2, CENPS-CORT, KIF18B, TICRR, CCDC61, TOP2A, CHAF1A, RNASEH2A, CCNB2, BDP1, AURKB, FIGNL1, NCAPG

Column: media-2.xlsx-S2G_GO_Activated_EF_genes-Unnamed_80
Genes (22): TRIP13, NDC80, CDT1, DSN1, XRCC3, TYMS, RNASEH2C, KIF18A, ATAD5, ANP32E, PARP2, PKMYT1, CPAP, EME1, SMC2, PTTG1, CENPH, AURKB, SKA2, CCNB1, SLFN11, FBXO5

Column: media-2.xlsx-S2G_GO_Activated_EF_genes-Unnamed_81
Genes (22): MED30, CENPX, CDK1, PTTG1, CENPS, UBE2C, MAD2L2, KIF18A, PBK, UBE2V2, NUF2, TRIP13, KIF23, SPAG5, CCNB2, CHAF1B, CENPM, WDR76, TRAIP, NAF1, CKAP2, SPC24

Column: media-2.xlsx-S2G_GO_Activated_EF_genes-Unnamed_82
Genes (21): VRK1, MDC1, UBE2S, AURKB, SGO2, MAD2L2, NUF2, DBF4B, TACC3, KATNAL2, PDXP, KIF23, POLQ, MMS22L, RECQL4, CENPS-CORT, CDC25A, CDC7, CENPU, RMI2, HASPIN

Column: media-2.xlsx-S2G_GO_Activated_EF_genes-Unnamed_83
Genes (22): ESPL1, DSN1, SACK1D, NUP155, FAM111B, CDC25C, RACGAP1, NUF2, HASPIN, SPC25, TRIP13, CDCA5, RNASEH2A, CDC45, KIF2C, MDC1, E2F7, SGO1, BRIP1, RHNO1, SMC2, NSD2

Column: media-2.xlsx-S2G_GO_Activated_EF_genes-Unnamed_84
Genes (21): MND1, SPAG5, INIP, PCLAF, FAM110A, CENPS, ESCO2, ALMS1, MCM2, ZWINT, CDCA2, RAD54L, BRIP1, KIF23, GPSM2, KNTC1, RAD51AP1, KIF18A, SHCBP1, CEP135, CDT1

Column: media-2.xlsx-S2G_GO_Activated_EF_genes-Unnamed_85
Genes (20): MCM8, DLGAP5, MCM3, RAD51AP1, SAC3D1, KATNAL1, MDC1, ESPL1, MND1, DCLRE1A, TTF2, CLSPN, ESCO2, RNF168, AAAS, NUF2, OIP5, PSRC1, CDC25C, POLD3

Column: media-2.xlsx-S2G_GO_Activated_EF_genes-Unnamed_86
Genes (18): RAD9A, KNTC1, NUSAP1, RHNO1, PLK4, ATAD5, CKAP5, PSRC1, CENPX, POLQ, MCM4, CDC7, RMI2, CHAF1A, MASTL, NCAPD3, ESPL1, RUVBL1

Column: media-2.xlsx-S2G_GO_Activated_EF_genes-Unnamed_87
Genes (20): NCAPH, CLSPN, CCP110, TIMELESS, SAPCD2, MCM5, TOPBP1, DBF4B, CDC45, PIMREG, PARP2, KNTC1, DBF4, SPC24, CDCA5, SKA1, MASTL, HASPIN, H2AZ2, MELK

Column: media-2.xlsx-S2G_GO_Activated_EF_genes-Unnamed_88
Genes (20): UBE2C, GINS1, SLAIN1, CDCA5, H2BC9, ITGB3BP, CDT1, ERCC6L, DLGAP5, EXO1, TRAIP, CKAP5, KIF18B, SKA3, WDHD1, BUB1, MCM6, SGO2, BRIP1, MTFR2

Column: media-2.xlsx-S2G_GO_Activated_EF_genes-Unnamed_89
Genes (20): NCAPD2, MAD2L2, TICRR, RUVBL1, CHEK2, NUF2, TOPBP1, CCSAP, SFI1, KIF4A, NUP35, PTTG1, NCAPG2, MCM7, EME1, CKAP5, SKA2, CDCA5, SGO1, BUB1B

Column: media-2.xlsx-S2G_GO_Activated_EF_genes-Unnamed_90
Genes (19): HAUS4, SGO2, RAD54B, KIF18B, HASPIN, KIF14, RNF168, RNASEH2A, GINS1, PAXIP1, CDC20, MELK, ORC1, CENPS, CCNA1, CIT, SPC24, TRIP13, SLFN11

Column: media-2.xlsx-S2G_GO_Activated_EF_genes-Unnamed_91
Genes (19): PKMYT1, RAD54B, NCAPD2, CENPW, ZWINT, RECQL4, CDCA8, MAD2L1, CDCA5, EME1, SKA1, SGO1, SMC4, SGO2, GINS1, TICRR, RAD51AP1, RACGAP1, CDC7

Column: media-2.xlsx-S2G_GO_Activated_EF_genes-Unnamed_92
Genes (19): MDC1, ESCO2, NCAPD2, SKA2, KIF20A, NCAPH2, CDC45, SGO2, PLK1, E2F7, SMC4, SLFN11, CEP55, CCNB2, POLD3, SGO1, CHEK2, UBE2T, SASS6

Column: media-2.xlsx-S2G_GO_Activated_EF_genes-Unnamed_93
Genes (17): CENPX, EME1, KIF20A, EXO1, KIF14, POLQ, MIS18BP1, NUSAP1, SGO1, PCLAF, CDCA5, CENPS, TPX2, UCHL5, PKMYT1, NDC80, TUBB

Column: media-2.xlsx-S2G_GO_Activated_EF_genes-Unnamed_94
Genes (19): AURKB, TRIM36, PAXIP1, SKA1, UCHL5, TOPBP1, PTTG1, ESCO2, CENPS-CORT, MAD2L2, MAP7D2, SPC24, E2F7, ASPM, TUBA1B, CCNB2, SMC4, DTL, GINS1

Column: media-2.xlsx-S2G_GO_Activated_EF_genes-Unnamed_95
Genes (17): ESPL1, ASPM, WDHD1, SKA2, CENPX, TUBB4A, DCLRE1A, CENPS, TACC3, GINS2, HAUS7, PTTG1, KIF20A, SASS6, CEP131, EME1, DBF4

Column: media-2.xlsx-S2G_GO_Activated_EF_genes-Unnamed_96
Genes (17): GAS2L3, CHEK2, MAD2L2, GTSE1, HPF1, NDC80, SMC2, CHAF1A, TEX19, TUBA1B, ASPM, CPAP, ERCC6L, KIF23, SPC24, CENPS, NCAPH

Column: media-2.xlsx-S2G_GO_Activated_EF_genes-Unnamed_97
Genes (16): MCM10, PAXIP1, KNL1, FBXO5, TUBB4A, SPAG5, TUBGCP3, WDR62, PARP2, CHEK2, NCAPG2, CDCA2, NUP155, PARPBP, CENPS, MZT1

Column: media-2.xlsx-S2G_GO_Activated_EF_genes-Unnamed_98
Genes (16): SPC25, MDC1, RAD54B, H2BC9, TEX19, MCM8, MTBP, DBF4, TRAIP, CCDC61, WRAP53, KIF24, SASS6, NDC80, CENPS-CORT, SMC2

Column: media-2.xlsx-S2G_GO_Activated_EF_genes-Unnamed_99
Genes (15): DDX11, FBXO43, UBE2T, MZT1, DNAAF3, POLD3, RACGAP1, TUBGCP3, MAD2L2, H2AZ2, CEP135, KIF2C, FANCI, USP37, CDCA8

Column: media-2.xlsx-S2G_GO_Activated_EF_genes-Unnamed_100
Genes (14): TONSL, ESPL1, MAD2L2, NEIL3, PLK4, RNASEH2A, MZT1, UCHL5, UBE2C, NCAPH2, BRCA2, NCAPG, HJURP, CCDC61

Column: media-2.xlsx-S2G_GO_Activated_EF_genes-Unnamed_101
Genes (13): CCDC61, TACC3, NDC1, TOPBP1, KDM4D, RAD51AP1, DBF4, GTSE1, TRAIP, KNTC1, GPSM2, FANCD2, DSN1

Column: media-2.xlsx-S2G_GO_Activated_EF_genes-Unnamed_102
Genes (13): KIF2C, CENPN, ACTN2, TEX15, POLD3, NUSAP1, CIT, RAD51, REEP4, SMC2, ZGRF1, CCP110, DTL

Column: media-2.xlsx-S2G_GO_Activated_EF_genes-Unnamed_103
Genes (13): GTSE1, POLQ, FANCM, SPAG5, CKAP5, ZWINT, GINS2, ZRANB3, TEX15, CENPC, CNTRL, TIMELESS, SACK1D

Column: media-2.xlsx-S2G_GO_Activated_EF_genes-Unnamed_104
Genes (13): SLFN11, SFI1, CENPF, INIP, CDT1, DBF4, PLK4, DTL, UBE2C, CHEK2, HPF1, FANCM, TOPBP1

Column: media-2.xlsx-S2G_GO_Activated_EF_genes-Unnamed_105
Genes (12): NCAPG2, CHTF18, MMS22L, SUGT1, TPX2, CLSPN, PARPBP, CDCA3, TDRKH, MYOM2, GINS1, ZWINT

Column: media-2.xlsx-S2G_GO_Activated_EF_genes-Unnamed_106
Genes (12): WRAP53, DCLRE1B, SSRP1, NCAPD3, TOPBP1, CENPK, NUF2, NCAPD2, KNTC1, DBF4, CDCA8, TPX2

Column: media-2.xlsx-S2G_GO_Activated_EF_genes-Unnamed_107
Genes (12): SMC4, HROB, KIF2C, FANCI, NCAPH, BRIP1, CDK5RAP2, LSM4, NCAPG, WDHD1, AURKA, CEP131

Column: media-2.xlsx-S2G_GO_Activated_EF_genes-Unnamed_108
Genes (12): KIF4A, DCLRE1B, PSRC1, KIF20A, CPAP, MRTO4, TAF5, CHEK2, NEIL3, PIF1, UBE2C, CEP152

Column: media-2.xlsx-S2G_GO_Activated_EF_genes-Unnamed_109
Genes (12): CENPH, PBK, TOPBP1, TUBA1B, MASTL, EPC1, PAXIP1, AURKB, MCM10, CKAP2, CENPN, NCAPD3

Column: media-2.xlsx-S2G_GO_Activated_EF_genes-Unnamed_110
Genes (12): KDM4D, CENPK, LRRCC1, POLA2, RHNO1, TUBB4A, NCAPH, UBE2S, KIF15, DSCC1, TPX2, CIT

Column: media-2.xlsx-S2G_GO_Activated_EF_genes-Unnamed_111
Genes (12): PDXP, CENPX, SAPCD2, ITGB3BP, RAD54B, ZWINT, RAD54L, BRIP1, DSN1, NDC80, RACGAP1, TEX15

Column: media-2.xlsx-S2G_GO_Activated_EF_genes-Unnamed_112
Genes (12): NCAPH2, CENPS, SPC25, CDCA5, TUBGCP3, PIF1, UBE2T, METTL3, RAD54B, POLA2, ZRANB3, WDHD1

Column: media-2.xlsx-S2G_GO_Activated_EF_genes-Unnamed_113
Genes (12): CENPW, RNASEH2C, FBXO5, CHEK2, CDT1, GMNN, GPSM2, CCSAP, BIRC5, FANCM, INIP, SMC2

Column: media-2.xlsx-S2G_GO_Activated_EF_genes-Unnamed_114
Genes (12): NUSAP1, E2F1, KIF18B, UCHL5, RFX2, CLSPN, KIF18A, UBE2S, TPX2, POLD3, SLF1, INIP

Column: media-2.xlsx-S2G_GO_Activated_EF_genes-Unnamed_115
Genes (12): NCAPH2, CLSPN, NCAPG, ONECUT2, NUF2, GTSE1, GINS4, NCAPD3, SPC24, DTL, PLK4, RBL1

Column: media-2.xlsx-S2G_GO_Activated_EF_genes-Unnamed_116
Genes (12): ABCB6, DTL, GINS2, CPAP, NCAPH, DCLRE1B, CEP85, SGO2, MCM8, DBF4, GMNN, HASPIN

Column: media-2.xlsx-S2G_GO_Activated_EF_genes-Unnamed_117
Genes (12): NCAPG2, HROB, SLITRK3, BRIP1, KIF2C, GTSE1, CEP97, E2F8, TICRR, KIF4A, HPF1, SGO1

Column: media-2.xlsx-S2G_GO_Activated_EF_genes-Unnamed_118
Genes (12): CDCA8, MND1, PARPBP, E2F7, CNTRL, CDCA2, GINS2, TMEM109, CKAP2, FAAP24, E2F8, POC1A

Column: media-2.xlsx-S2G_GO_Activated_EF_genes-Unnamed_119
Genes (10): MGME1, CENPX, ERCC6L, UBE2S, ZRANB3, DCDC2, CEP55, WRAP53, ATAD5, UBE2C

Column: media-2.xlsx-S2G_GO_Activated_EF_genes-Unnamed_120
Genes (10): CDCA5, WDR76, TOPBP1, GINS4, NCAPG2, FANCI, RAB39A, TUBB, TRIM36, RACGAP1

Column: media-2.xlsx-S2G_GO_Activated_EF_genes-Unnamed_121
Genes (11): NCAPH2, DBF4B, NEIL3, HAUS4, ZWINT, KNL1, SKA1, PIF1, MCM8, RMI2, CDK5RAP2

Column: media-2.xlsx-S2G_GO_Activated_EF_genes-Unnamed_122
Genes (11): PSRC1, SFR1, SPC25, FUZ, SACK1D, SKA3, CHEK2, NUDT15, CDCA8, GPSM2, ELL3

Column: media-2.xlsx-S2G_GO_Activated_EF_genes-Unnamed_123
Genes (11): ZGRF1, CDT1, OIP5, ASPM, CDCA5, EME1, FAM161A, TUBD1, EPC1, USP37, CENPQ

Column: media-2.xlsx-S2G_GO_Activated_EF_genes-Unnamed_124
Genes (10): RMI2, ESCO2, TMEM107, NUF2, NUSAP1, TPX2, RHNO1, SKA2, INIP, MCM10

Column: media-2.xlsx-S2G_GO_Activated_EF_genes-Unnamed_125
Genes (10): RNF168, HAUS7, CENPS, BRIP1, CEP131, KDM4D, CLSPN, GTSE1, KIF18B, RHNO1

Column: media-2.xlsx-S2G_GO_Activated_EF_genes-Unnamed_126
Genes (10): TEX15, CENPW, CEP152, SGO2, ZRANB3, NDC1, HASPIN, DTL, CENPX, CENPK

Column: media-2.xlsx-S2G_GO_Activated_EF_genes-Unnamed_127
Genes (9): CEP72, NCAPG2, SGO1, BRIP1, NCAPD3, NCAPG, WDR18, RNASEH2C, MMS22L

Column: media-2.xlsx-S2G_GO_Activated_EF_genes-Unnamed_128
Genes (8): FANCM, SLF1, PAXX, CDCA8, CDK5RAP2, CENPH, NCAPH, ESCO2

Column: media-2.xlsx-S2G_GO_Activated_EF_genes-Unnamed_129
Genes (9): DSCC1, ITGB3BP, PSRC1, CENPS, CEP55, CENPX, INIP, CPAP, GINS4

Column: media-2.xlsx-S2G_GO_Activated_EF_genes-Unnamed_130
Genes (9): POLA2, CHTF18, CENPN, DSN1, CENPS, TICRR, XNDC1N, MCM8, NUDT15

Column: media-2.xlsx-S2G_GO_Activated_EF_genes-Unnamed_131
Genes (8): TRIM36, CLSPN, KNL1, FBXO5, CENPW, MASTL, REEP4, SLFN11

Column: media-2.xlsx-S2G_GO_Activated_EF_genes-Unnamed_132
Genes (7): UBE2S, TICRR, CDK5RAP2, CDCA5, CDT1, SPC25, DCLRE1B

Column: media-2.xlsx-S2G_GO_Activated_EF_genes-Unnamed_133
Genes (7): NCAPH2, FKBPL, RMI2, KIF18A, PBK, METTL4, FAAP24

Column: media-2.xlsx-S2G_GO_Activated_EF_genes-Unnamed_134
Genes (7): BCL11B, CENPK, NUF2, KIF15, CCSAP, GMNN, SLFN11

Column: media-2.xlsx-S2G_GO_Activated_EF_genes-Unnamed_135
Genes (7): GTSE1, MGME1, NCAPG, FAM110A, HROB, E2F7, SPC25

Column: media-2.xlsx-S2G_GO_Activated_EF_genes-Unnamed_136
Genes (7): CDCA5, DSCC1, HASPIN, GINS2, USP37, CENPH, EME1

Column: media-2.xlsx-S2G_GO_Activated_EF_genes-Unnamed_137
Genes (7): INIP, RMI2, CENPM, SPC24, PSRC1, DCTPP1, ERCC6L

Column: media-2.xlsx-S2G_GO_Activated_EF_genes-Unnamed_138
Genes (7): CENPU, SFR1, NCAPG2, CDCA2, ATAD5, CLSPN, MASTL

Column: media-2.xlsx-S2G_GO_Activated_EF_genes-Unnamed_139
Genes (7): SAPCD2, CENPK, E2F7, HAUS4, DSN1, PIF1, SASS6

Column: media-2.xlsx-S2G_GO_Activated_EF_genes-Unnamed_140
Genes (7): EME1, TICRR, EPC1, CDT1, NCAPG, WDR62, WRAP53

Column: media-2.xlsx-S2G_GO_Activated_EF_genes-Unnamed_141
Genes (7): KIF18A, CDCA5, FBXO43, CDCA8, CDT1, ESCO2, CENPH

Column: media-2.xlsx-S2G_GO_Activated_EF_genes-Unnamed_142
Genes (7): RHNO1, DSCC1, RNF168, NUF2, ASNS, IQGAP3, CENPQ

Column: media-2.xlsx-S2G_GO_Activated_EF_genes-Unnamed_143
Genes (7): MIS18BP1, GINS4, TRIM71, E2F8, CENPX, BRIP1, CKS1B

Column: media-2.xlsx-S2G_GO_Activated_EF_genes-Unnamed_144
Genes (7): MND1, HJURP, MCM8, DSN1, E2F7, CKS2, MMS22L

Column: media-2.xlsx-S2G_GO_Activated_EF_genes-Unnamed_145
Genes (7): MCM10, KIF18B, REEP4, EIF4EBP1, MASTL, ZRANB3, PAXX

Column: media-2.xlsx-S2G_GO_Activated_EF_genes-Unnamed_146
Genes (7): EME1, CENPS, RPA3, LIN52, HAUS7, RNASEH2C, CDT1

Column: media-2.xlsx-S2G_GO_Activated_EF_genes-Unnamed_147
Genes (7): SLF1, BTG3, XNDC1N, SPC24, NDC1, KIF18A, H2AZ2

Column: media-2.xlsx-S2G_GO_Activated_EF_genes-Unnamed_148
Genes (6): GMNN, SGO2, GINS4, NUF2, CDCA5, CEP72

Column: media-2.xlsx-S2G_GO_Activated_EF_genes-Unnamed_149
Genes (6): KIF2C, SGO1, FAM110A, NUP35, CDK5RAP2, MCM8

Column: media-2.xlsx-S2G_GO_Activated_EF_genes-Unnamed_150
Genes (6): HASPIN, IPO5, SPC24, ESCO2, CPAP, TICRR

Column: media-2.xlsx-S2G_GO_Activated_EF_genes-Unnamed_151
Genes (6): CENPN, FAAP24, SGO2, SUV39H1, PSRC1, WDR62

Column: media-2.xlsx-S2G_GO_Activated_EF_genes-Unnamed_152
Genes (6): SLFN11, SGO1, KNL1, MZT1, DNMT1, MASTL

Column: media-2.xlsx-S2G_GO_Activated_EF_genes-Unnamed_153
Genes (6): CCDC61, ESCO2, MAPT, MGME1, SAPCD2, SPC25

Column: media-2.xlsx-S2G_GO_Activated_EF_genes-Unnamed_154
Genes (5): TUBB, TICRR, CDCA5, CHTF18, MCM2

Column: media-2.xlsx-S2G_GO_Activated_EF_genes-Unnamed_155
Genes (5): CDCA5, FKBPL, SKA1, RMI2, TOP2A

Column: media-2.xlsx-S2G_GO_Activated_EF_genes-Unnamed_156
Genes (5): IQGAP3, LIN9, RUVBL1, SFR1, CLSPN

Column: media-2.xlsx-S2G_GO_Activated_EF_genes-Unnamed_157
Genes (5): EME1, TRIM71, SKA2, NCAPD2, CENPK

Column: media-2.xlsx-S2G_GO_Activated_EF_genes-Unnamed_158
Genes (5): NCAPG, ESCO2, CENPS, UCHL5, E2F7

Column: media-2.xlsx-S2G_GO_Activated_EF_genes-Unnamed_159
Genes (5): RNF168, KIF18B, MZT1, CENPH, PIF1

Column: media-2.xlsx-S2G_GO_Activated_EF_genes-Unnamed_160
Genes (5): CENPX, CENPS-CORT, EME1, NAF1, CENPM

Column: media-5.xlsx-S5A_TFs_H3K9me3_H3K27me3-Ebegboni_et_al_Supplemental_Table_S5A_Transcription_factor_genes_Intersection_of_EWSR1_FLI1_binding_H3K9me2_H3K27Me3; media-5.xlsx-S5A_TFs_H3K9me3_H3K27me3-Unnamed_7
Caption: interrogated the binding of EWSR1::FLI1, H3K9me3, and H3K27me3 modifications at 64 of these loci (**Supplemental Table S5**)  Supplemental Table S5: The epigenomic analysis of transcription factor genes repressed by EWSR1::FLI1A: Transcription factor genes: Intersection of EWSR1::FLI1 binding, H3K9me2, H3K27Me3B: Transcription factor genes: TC-32 FLI1 CUT&RUN AC: Transcription factor genes: TC-32 FLI1 CUT&RUN BD: Transcription factor genes: TC-32 H3K9me3 CUT&RUNE: Transcription factor genes: TC-32 H3K27me3 CUT&RUNF: Transcription factor genes: EWS overall survival probability parameters extracted from the Ewing sarcoma tumor gene expression dataset detailed in (21) using the R2 Genomics Visualization platform (20)
Genes (64): HIVEP1, TRPS1, MEOX1, PBX3, HIVEP2, TSHZ1, KLF10, MEIS3, NKX3-1, NFAT5, ARNT2, SNAI2, ATF3, BHLHE40, CREB3L2, ZBTB46, HEYL, NPAS2, HIC1, FOXC1, MXD4, TEAD1, KLF7, GRHL3, JUNB, ZNF655, SMAD3, MAFF, ARID5B, NFKB1, TCF7L2, PPARD, MXD1, ZNF697, TEAD3, ZNF503, NR3C1, CREB5, ZEB1, RUNX2, FOXD1, AHRR, VDR, ZBTB43, CREB3L1, NFATC2, ETS1, BNC2, EPAS1, FOXN3, KLF5, STAT2, NPAS4, KLF6, ZNF467, KLF2, MBNL2, JUN, IRF1, CREB3, RORA, MSX2, FOSL2, RARB

Column: media-5.xlsx-S5B_TFs_FLI1_C_R_A-Unnamed_1
Genes (55): NFATC2, SMAD3, FOXD1, RORA, ZBTB43, BNC2, ZNF655, KLF6, KLF2, ZNF697, CREB3L2, NPAS2, JUNB, TRPS1, STAT2, MEIS3, PPARD, CREB5, NPAS4, TCF7L2, TEAD3, EPAS1, KLF5, BHLHE40, KLF10, RARB, SNAI2, IRF1, ARID5B, MXD1, HEYL, MSX2, HIVEP2, VDR, JUN, ARNT2, MEOX1, FOXN3, HIVEP1, CREB3, CREB3L1, TSHZ1, RUNX2, FOXC1, GRHL3, NR3C1, MBNL2, TEAD1, KLF7, ZNF503, ATF3, HIC1, ZEB1, MXD4, FOSL2

Column: media-5.xlsx-S5C_TFs_FLI1_C_R_B-Unnamed_1
Genes (58): CREB5, ZNF467, TSHZ1, GRHL3, MSX2, PPARD, KLF6, ETS1, ZNF503, NFATC2, EPAS1, HIVEP2, JUN, TEAD1, MXD1, FOSL2, HIC1, MXD4, STAT2, KLF10, TEAD3, HIVEP1, ATF3, RARB, KLF2, ARNT2, FOXC1, ZNF697, FOXD1, RORA, NPAS2, VDR, ZBTB43, MEOX1, ARID5B, NPAS4, CREB3L1, SNAI2, BNC2, IRF1, RUNX2, CREB3L2, HEYL, NR3C1, TRPS1, KLF7, BHLHE40, KLF5, FOXN3, JUNB, NFKB1, ZNF655, MAFF, SMAD3, AHRR, MEIS3, TCF7L2, MBNL2

Column: media-5.xlsx-S5D_TFs_H3K9me3_C_R-Unnamed_1
Genes (32): NFKB1, HIVEP1, SNAI2, NPAS2, TCF7L2, BNC2, RUNX2, EPAS1, IRF1, RARB, ZBTB43, NR3C1, TEAD1, JUN, NFAT5, FOXC1, FOXN3, KLF10, GRHL3, TRPS1, KLF6, HIVEP2, PBX3, SMAD3, KLF5, BHLHE40, ARNT2, MSX2, ARID5B, PPARD, CREB3L2, RORA

Column: media-5.xlsx-S5E_TFs_H3K27me3_C_R-Unnamed_1
Genes (18): NPAS4, FOXC1, VDR, ARNT2, ZBTB46, ETS1, NFATC2, CREB5, FOXD1, MSX2, NKX3-1, RARB, EPAS1, RORA, ATF3, MEOX1, MEIS3, SNAI2

Column: media-8.xlsx-S8D_ETS1_ETS1-ChIP_up-Ebegboni_et_al_Supplemental_Table_S8D_Genes_increased_following_the_ectopic_expression_of_ETS1_and_bound_by_ETS1
Caption: over 5000 genes as exhibiting significantly altered expression in both clones. (Supplemental Fig. S5C, **Supplemental Table S8**)  Supplemental Table S8: Analysis of ETS1 ectopic expressionA: Differential gene expression analysis of TC-32-pLOC-ETS1-Low versus TC-32-pLOC-RFPB: Differential gene expression analysis of TC-32-pLOC-ETS1-High versus TC-32 pLOC-RFPC: The intersection of TC-32-pLOC-ETS1-Low and TC-32-pLOCETS1-High differentially expressed genesD: Genes exhibiting increased expression following the ectopic expression of ETS1 and bound by ETS1 (TC-32 cells)E: Genes exhibiting decreased expression following the ectopic expression of ETS1 and bound by ETS1 (TC-32 cells)F: Genes exhibiting increased expression following the ectopic expression of ETS1, bound by ETS1, and that exhibit an increase in expression following the depletion of EWSR1::FLI1 (TC-32 cells)G: Genes exhibiting decreased expression following the ectopic expression of ETS1, bound by ETS1, and that exhibit a decrease in expression following the depletion of EWSR1::FLI1 (TC-32 cells)
Genes (237): TMEM45A, BCL3, ZNF805, PXDN, APCDD1, G6PD, MAP3K6, SAP130, KANSL1L, EP300, CALM3, PPFIA1, HES1, ATF7-NPFF, CDH11, NR4A2, AVPI1, ARHGAP45, KLF3, ID3, PHF19, XPO6, PRR19, CEP57, ZNF524, IRX5, TRIP10, TGFB1, SMAD7, TLK1, LARGE2, PLXNB2, SMG9, TMEM127, KANK3, ATOH8, UBXN6, SP3, HRAS, ZNF513, RAB8A, RARG, CAMTA2, LMX1B, RRAS, DTNB, CCDC102A, ROGDI, SPG21, YPEL5, PPARA, FOXD2, GLIS1, CALM2, LTBP3, TLCD3A, ZNF180, CCDC88A, HR, KDM3A, QSOX1, EHD2, OTX1, ARID5B, ZXDB, TCEAL3, TLN2, ARL5A, FCGRT, TWIST1, NEK8, FZD1, RMDN2, PPP2R3A, KAT2B, SDC2, SETBP1, MBD2, CCDC9, DRAP1, CIC, TSEN34, TNS3, ERCC1, SPOPL, HEY1, FADS3, YES1, GAB1, VCL, NTN4, TLCD1, SOCS2, COL9A3, IGF1R, FRMD5, CTDSP1, ZNF677, COX20, GOSR2, P4HB, PIGP, CTBS, HIF3A, KLHL13, NCAPH2, CHMP3, SUMF1, HCFC2, POU6F1, ID4, PITX2, HIPK3, AMOT, B4GALT1, HOXD8, RBMS1, GAS2L1, CREB3L2, CACNB3, TNS4, STK25, LIMS1, TREX2, TMEM263, NUMA1, IRS1, PHLDA3, RGS9BP, ATG13, FNDC11, ERMAP, DNAJB2, DUSP4, SLC1A4, LMO4, ZFAND2B, MERTK, ACTR3, NLRX1, FHL1, GALNTL6, FOXN2, JADE2, LMNA, TTLL6, IRF1, ZFP36L2, CD82, TBX3, SPSB1, NEMP2, PKNOX1, TYMS, CYP1B1, GABPB2, PMAIP1, MACROH2A2, JRKL, MACIR, HOXC4, CCDC71L, DGKA, NPRL3, ZSWIM9, PPP2R5B, POU3F1, TWSG1, NR2F2, TEAD4, RAVER2, CLMP, SNX22, ATG9A, SYDE2, PICALM, KCNJ11, ARL6IP6, ASXL2, COL5A3, TMEM65, EPC2, DDB2, DUSP8, LTBP4, TMEM87B, TMEM91, PER3, GCLM, HNRNPUL1, MAP3K2, PGRMC2, FAM228B, PRKAA1, SNX16, ZNF827, OSBPL1A, MBNL3, IMPA2, AHRR, NEURL1B, CCDC38, NFIX, EN1, CNPPD1, MPZL3, ST3GAL4, USE1, TBC1D17, MSX2, BACE2, LMNTD2, BMPR2, TLE2, TPM1, TCF12, KANK2, AKAP5, TSPAN15, PTMA, LGALS1, TSPAN4, CLTCL1, CBX4, ANKRD50, ZNF395, STARD10, ERAP1, ATP8A1, TIPE1, NFIC, MYH9, EXT1, RING1, TRNAU1AP, PAX8, ZNF653

Column: media-8.xlsx-S8D_ETS1_ETS1-ChIP_up-Unnamed_1; media-8.xlsx-S8D_ETS1_ETS1-ChIP_up-Unnamed_6
Genes (236): ARHGAP45, ST3GAL4, DTNB, GAB1, ERCC1, SYDE2, ROGDI, LMO4, NEMP2, ATG13, MBD2, AKAP5, TWSG1, TLE2, SMAD7, CCDC88A, MERTK, DNAJB2, GLIS1, TMEM91, TYMS, PLXNB2, PAX8, HES1, PRKAA1, FADS3, ZFAND2B, PHF19, CCDC9, ARID5B, SP3, HIF3A, KLF3, ZNF827, MPZL3, ZFP36L2, TBC1D17, TLK1, MYH9, POU3F1, KANK2, ATOH8, LMNA, NTN4, CYP1B1, HEY1, CCDC38, ID3, SMG9, PPARA, CLMP, ZNF395, HOXD8, NEURL1B, TSPAN15, KANSL1L, TMEM65, RING1, SLC1A4, ZNF677, FZD1, MAP3K2, TEAD4, PIGP, SPOPL, EN1, TWIST1, FAM228B, CLTCL1, DDB2, TMEM87B, CHMP3, POU6F1, SAP130, DRAP1, CD82, GABPB2, PPP2R5B, ERMAP, IRF1, SOCS2, ZNF180, IGF1R, NEK8, BCL3, CACNB3, TPM1, KCNJ11, RMDN2, PPP2R3A, COX20, YPEL5, JRKL, TGFB1, SNX16, KAT2B, SDC2, HOXC4, XPO6, TRNAU1AP, SNX22, RGS9BP, PXDN, OSBPL1A, KLHL13, NLRX1, TSEN34, TNS3, HNRNPUL1, ARL5A, NR4A2, PRR19, PGRMC2, MSX2, HR, TREX2, MBNL3, MAP3K6, PKNOX1, B4GALT1, ERAP1, COL9A3, RAB8A, LMNTD2, FNDC11, FRMD5, MACROH2A2, TMEM127, AVPI1, PPFIA1, CEP57, NFIX, SUMF1, IRS1, CREB3L2, DGKA, KDM3A, CTDSP1, PER3, NUMA1, GALNTL6, CCDC71L, JADE2, LTBP4, TMEM263, PMAIP1, TIPE1, G6PD, TNS4, VCL, YES1, ZNF805, LARGE2, AMOT, CNPPD1, FOXD2, RARG, GCLM, PHLDA3, GAS2L1, CAMTA2, DUSP8, NFIC, TCF12, SPG21, IMPA2, APCDD1, ZNF513, FOXN2, HIPK3, BACE2, NPRL3, AHRR, CTBS, EPC2, CDH11, PICALM, LIMS1, TLN2, CALM2, ATP8A1, ZNF653, TMEM45A, RRAS, COL5A3, LGALS1, SPSB1, ANKRD50, NCAPH2, CALM3, LMX1B, ACTR3, USE1, PTMA, CBX4, EXT1, CIC, QSOX1, FCGRT, HRAS, ZSWIM9, FHL1, STK25, RBMS1, UBXN6, CCDC102A, TRIP10, IRX5, SETBP1, NR2F2, TTLL6, TBX3, HCFC2, GOSR2, TSPAN4, ATG9A, MACIR, EHD2, LTBP3, DUSP4, OTX1, P4HB, ID4, KANK3, ARL6IP6, STARD10, ASXL2, ZNF524, RAVER2, TCEAL3, EP300, ZXDB, TLCD1, PITX2, BMPR2, TLCD3A

Column: media-8.xlsx-S8E_ETS1_ETS1-ChIP_down-Ebegboni_et_al_Supplemental_Table_S8E_Genes_decreased_following_the_ectopic_expression_of_ETS1_and_bound_by_ETS1
Genes (219): ZBTB21, TENT4A, SYNGAP1, HDAC5, PAK1, ATP1B1, PLPP2, RBM27, CXXC4, DNMT3B, SYBU, CLK4, SLC43A2, CECR2, SUPT3H, TBCA, LCOR, ZNF511-PRAP1, NKAIN1, SOX9, HOXB8, PURA, CCNI, ZNF467, JAK3, HSP90AB1, TMTC4, CDC40, CAMTA1, PIM1, CCDC13, FOXO6, GLI1, AMER1, C10orf143, SMAD5, PSD2, DNAJB5, SAMD4A, RNF44, HTRA1, C5orf22, SYT11, PKDCC, PER1, NTAQ1, NSMCE2, NDRG1, NHP2, CDC14B, FGFR2, ITGA5, C2CD2, CPAMD8, MSI2, RHPN1, HACD1, NOS1AP, TMEM232, IKZF1, OSTC, NUDT12, MBTD1, PIP4P2, TDG, GFPT2, ORAI2, APBB2, TRIM62, FKBP5, SUB1, ZBTB7B, PPP2R2A, JUN, GLUD1, LMAN2, RTN4RL2, TGIF2-RAB5IF, DUSP5, SAMD14, HOXB2, AXIN2, NR4A1, AKT3, ZNF519, ROBO3, PRRX1, APOLD1, FBLN1, UBR5, TTBK2, ZNF217, VDAC2, LOC127814297, PCNX1, GADD45A, HUS1, RLF, CBX5, HSD17B14, CTNNBIP1, ADGRF3, APLN, AKR1B1, DOK4, SSBP2, KDM5B, GLCCI1, MAPK15, AK7, ZNF76, CELF5, ADAMTS10, ZBTB18, ETV4, KCNH2, CYLD, THAP10, KLHDC10, HOXB9, PAG1, HIVEP3, UBE2E2, OGA, AKR1C3, TRIM24, FYN, DPCD, VANGL2, NUAK2, COX15, RRP12, UPP1, BCAN, AHDC1, CUTA, ZBTB20, CCNG2, LDB1, RPS6KA2, TRIB2, ZNF462, SHANK1, MBOAT2, NEO1, ZBTB5, KAT6B, BMPR1A, ABAT, ZNF496, PIPOX, FOXG1, KYAT3, ETV3, HLA-DMA, SOX4, LNP1, DSE, ZGRF1, NFKB2, ZBTB37, FAM86B1, SMNDC1, SPATA24, FEZF1, KAT6A, MSI1, SLC41A1, ZIC2, PDGFRB, DSTYK, NFATC4, SECISBP2, SERTAD4, PANK3, PPP1R16A, KLF4, RFX3, CKB, BAHD1, CORO2A, FGF18, CREBRF, ADGRL1, FOS, ARID3A, FAM222A, PTPN12, CLCNKB, SEMA6B, PCYOX1L, HOXC13, ADAMTS7, CAMK1D, ODF2L, TUBB2A, SOCS7, RIMKLA, HSPG2, PPP2R2D, ZNF391, ZHX1-C8orf76, KIAA0825, POU2F1, SIX2, SOX11, FCHO1, MYCN, NOTCH3, TMEM161B, NPHP4, WSB1, MICALL2, MAP1B, SESN2, ZNF423, DET1, SIPA1L2, YPEL2

Column: media-8.xlsx-S8E_ETS1_ETS1-ChIP_down-Unnamed_1; media-8.xlsx-S8E_ETS1_ETS1-ChIP_down-Unnamed_6
Genes (217): SOCS7, KIAA0825, ADGRF3, SLC41A1, AKR1B1, UPP1, VANGL2, FOXG1, MICALL2, KCNH2, BMPR1A, ZHX1-C8orf76, NHP2, NSMCE2, HOXB2, YPEL2, NDRG1, NKAIN1, ZIC2, AKR1C3, SHANK1, RLF, NOS1AP, CLK4, MBOAT2, TENT4A, CKB, RNF44, HACD1, CECR2, PCYOX1L, RPS6KA2, ETV4, RIMKLA, MBTD1, SEMA6B, DSE, NR4A1, AXIN2, AMER1, NFKB2, MAPK15, WSB1, ZNF496, CTNNBIP1, FAM86B1, UBE2E2, TMEM232, ADAMTS7, SECISBP2, ZNF519, CDC14B, RFX3, CUTA, PURA, ZNF76, OSTC, TUBB2A, DNAJB5, KAT6A, FYN, TGIF2-RAB5IF, HIVEP3, BCAN, CAMTA1, NUDT12, LDB1, RTN4RL2, SIPA1L2, VDAC2, ORAI2, AKT3, SESN2, JAK3, C5orf22, DNMT3B, ZNF423, COX15, SAMD4A, DPCD, ZBTB20, ITGA5, PIPOX, APBB2, TRIB2, LMAN2, FAM222A, HOXC13, SERTAD4, PRRX1, CCNG2, PER1, UBR5, TMTC4, PSD2, PTPN12, HOXB9, SUPT3H, NUAK2, FOS, FBLN1, AHDC1, C2CD2, NOTCH3, PPP1R16A, GLI1, LCOR, FEZF1, PDGFRB, GADD45A, DUSP5, PAG1, MYCN, RHPN1, SYBU, JUN, CLCNKB, CCNI, ZBTB5, PPP2R2D, ADAMTS10, TRIM62, DSTYK, GLCCI1, CAMK1D, ZNF511-PRAP1, GLUD1, SLC43A2, KYAT3, ZBTB18, FGFR2, ODF2L, CXXC4, ARID3A, DOK4, KDM5B, SMNDC1, NTAQ1, IKZF1, SYT11, CBX5, HDAC5, NPHP4, KAT6B, RBM27, SOX11, POU2F1, TDG, AK7, ZBTB37, CYLD, APLN, SOX4, FCHO1, PKDCC, THAP10, OGA, PANK3, TBCA, CPAMD8, ZGRF1, HSPG2, CDC40, SPATA24, LNP1, FOXO6, TMEM161B, NFATC4, TRIM24, FKBP5, PCNX1, TTBK2, APOLD1, ZNF217, CORO2A, CREBRF, PLPP2, ZNF462, ATP1B1, ZNF391, KLF4, CCDC13, HUS1, HSD17B14, PAK1, HLA-DMA, KLHDC10, SAMD14, SMAD5, PPP2R2A, HOXB8, FGF18, ZBTB21, DET1, SUB1, SOX9, MSI1, ZNF467, SYNGAP1, MSI2, PIM1, HTRA1, HSP90AB1, RRP12, ADGRL1, ABAT, NEO1, ZBTB7B, ROBO3, SIX2, ETV3, MAP1B, CELF5, BAHD1, GFPT2, PIP4P2, SSBP2

Column: media-8.xlsx-S8F_ETS1_ETS1_bound_siFLI1_up-Unnamed_1; media-8.xlsx-S8F_ETS1_ETS1_bound_siFLI1_up-Unnamed_6; media-8.xlsx-S8F_ETS1_ETS1_bound_siFLI1_up-Unnamed_11
Genes (96): IRF1, HOXC4, ZNF677, CACNB3, DGKA, LTBP4, HCFC2, CYP1B1, SUMF1, GCLM, TBC1D17, KANSL1L, CHMP3, ARID5B, EHD2, DUSP8, DNAJB2, MPZL3, PPP2R5B, KAT2B, ATOH8, SPSB1, UBXN6, TMEM91, CDH11, LGALS1, FAM228B, AMOT, ERMAP, SYDE2, PXDN, NUMA1, HIF3A, NLRX1, TMEM87B, P4HB, TNS3, PICALM, MAP3K6, EXT1, LTBP3, RBMS1, TMEM127, CCDC102A, B4GALT1, ANKRD50, TCEAL3, SDC2, CD82, GAB1, JADE2, LMO4, RRAS, ROGDI, SETBP1, TLN2, IGF1R, PPARA, KANK2, MSX2, GLIS1, ERAP1, VCL, CIC, RARG, RMDN2, NTN4, AHRR, CREB3L2, TPM1, KLF3, FADS3, MBNL3, SMAD7, COL9A3, FCGRT, QSOX1, BMPR2, TMEM45A, STARD10, TSPAN15, COL5A3, CCDC71L, PLXNB2, ZFP36L2, PHLDA3, CTDSP1, ID3, ZNF395, MYH9, EN1, EPC2, TMEM263, RING1, FHL1, DUSP4

Column: media-8.xlsx-S8G_ETS1_ETS1_bound_siFLI1_down-Unnamed_1; media-8.xlsx-S8G_ETS1_ETS1_bound_siFLI1_down-Unnamed_6; media-8.xlsx-S8G_ETS1_ETS1_bound_siFLI1_down-Unnamed_11
Genes (58): GLI1, POU2F1, FKBP5, MYCN, ZNF519, PLPP2, ETV4, FAM86B1, SUPT3H, THAP10, CDC40, GLUD1, NOS1AP, AKR1B1, BCAN, NKAIN1, HOXB2, PIPOX, CORO2A, FEZF1, AK7, MSI1, PCNX1, ZHX1-C8orf76, SMNDC1, RRP12, HSP90AB1, TRIM24, VDAC2, KCNH2, LNP1, FCHO1, PSD2, TENT4A, HACD1, TDG, DNMT3B, HOXC13, AXIN2, ATP1B1, PANK3, PPP2R2A, ADGRF3, FGF18, RBM27, MBOAT2, TBCA, CAMTA1, NHP2, RTN4RL2, NUDT12, ZIC2, CELF5, CECR2, ZGRF1, SUB1, NTAQ1, SHANK1
